Source: Rummagene, which extracts columns of genes from supplementary tables. Genes are given as human symbols even where the study used another organism, and not in the table's order.

Genes (888): NAGK PNPLA7 PNP SELENON MTFR1 ERICH1 NDUFA13 CBR1 MARCKS RASA3 MYO1H GFM2 CPT1A NMRK1 S100P CLEC7A SARS2 RRP12 TRIM65 SNRPN CAPZA1 CTSB ITM2B TPM4 CD6 NT5E GCC2 ENTPD4 NR3C1 SH2D3C TGFA NEDD1 FKRP CBL LONP1 RPS6KB1 KCNN4 INF2 NEURL1 MAP2K2 NMUR1 EIF4G2 CEP170B CYBA RIGI HACD2 MS4A14 CMTM3 ETFB HSD17B12 DENND1C ADARB2 TEP1 RPS23 CD38 HSF1 TLR1 TAMM41 TMEM45B NOP53 PDK2 MRPL28 UBALD2 KHNYN ASF1A POR ME3 SPINT1 PRCD COG1 CAPN1 ETFDH SERINC2 ZNF33B MAP3K7CL EHMT1 NAPA CARD9 MPEG1 ZMIZ1 CHST10 TTC4 NABP1 ATP5MK TCP11L1 FBN2 TMX4 PIEZO1 EML3 RAB1A TSPAN32 CRTAM CPA5 EPHB1 HOPX TCF7L2 SYTL1 HNRNPF MRGPRE RPL12 ARMC1 HDGFL2 ZNF467 PADI2 ZNF254 ERV3-1 CLCN7 GTPBP6 EMB GLS PDGFB PCMTD1 CHTF18 FCGBP DGKQ PAX8 SUPT4H1 HEBP2 DGKD CCDC15 XPC CAMK1D PNRC1 TMEM121B ACTL6A VNN1 VMP1 ADAP1 NOM1 KCNJ15 EXD3 LTBP3 NUDT13 CSF3R GRIK1 SHC1 ZNF486 RPS3 C11orf21 NUCLEOLIN HDAC5 SNRPE GNAS PREX1 MLXIP ACOX1 GABPB1 DNAAF11 HSH2D HOXB2 PUM1 RPS2 UGP2 GPATCH2L SGK1 JAG1 SYNC ATP2A3 FGFBP2 AFDN DRAM2 PDCD6IP NCOA4 SPATA13 SLAMF8 CSNK1G2 CHUK SH2D1B FAM174C LCP1 TRIM56 AGTRAP SETDB2 HCLS1 SERPINB1 IFFO2 CD8A SRSF1 ADD1 GFI1 JAM3 DMAC2L NLRC5 MTHFR VPS9D1 ALOX15 U2AF1L4 LRRC32 PRUNE2 MEI1 PTGR3 CHST12 KIAA0040 ADO PXK ARHGEF18 DGAT1 GPS2 TRDMT1 NKTR UFC1 SIDT2 LNPEP IGHMBP2 ACO1 ST20-MTHFS FGD4 KRT10 PHC2 ANKRD42 CCDC66 ISOC2 BSG DPYSL4 PARP4 PGGHG USP47 GNL3 ARAP1 USP15 TAFA2 MS4A6E C1orf167 AP1S1 SAMD3 CTSS CAMK4 STMP1 MS4A7 DGCR2 KAT2B KRT1 NDFIP1 VAMP8 NADK IRAK3 TNFAIP2 HAUS4 WDR6 MPZL1 ZNF107 CYP2R1 ENPP5 NDUFC2 PARP9 DROSHA TMEM245 ARPC2 CFAP410 KCNE3 POLR1B PAQR6 CYP2S1 LEPR SIGLEC9 MX1 LIAT1 PTP4A2 TMEM273 SLC9A3 ZNF761 ARSA ANK3 ARHGDIB PICALM MIDN PIK3CD MCMBP COG4 PDLIM5 SNAPC4 PYROXD2 SULF2 DRC2 GPALPP1 ANKEF1 CHKB TAGLN PSD4 TBC1D14 GRB2 ASGR2 CCAR2 BPI GASK1B DDX5 ZNF257 CD300C CD300A SMCO4 IRF5 SNRNP25 CCDC127 NME2 GOLGA3 PDIA6 RBM45 POLR2E STAG3 RPP30 TNFSF10 MEF2A DDX6 FGD3 NUDT14 CD48 COX10 WSB1 KREMEN1 SIGLEC10 NISCH TLR2 IQGAP1 GSTM4 GRAMD1A ATG10 MYADM CD200R1 SLC36A1 SRRM2 ADAR SELENOO GATB PSMA5 FAAP20 RNF166 NUP50 RASSF2 FAS COL18A1 MLLT3 TMEM254 CTBS F13A1 MYH9 MAP7D1 RNF135 ZNF414 PROM1 LMNB1 TTYH2 F11R PCSK7 CX3CR1 ILKAP CXCL8 CHRNE RBAK-RBAKDN MAP3K1 FCGR3B ADCY9 CHI3L1 C3orf22 RNF207 NME4 CXCR2 GPRIN3 STEAP3 ATG16L2 TGFBI NT5C3B KCTD12 ATG16L1 JUND SNX27 N4BP2L1 DHFR SLC68A1 CD69 RCSD1 DDX60L ARRB1 PASK CYB561D1 VSIG8 PPP1R12A TC2N APOL2 SYK SSH3 CEP43 EPHB4 VIPR1 SHMT1 RAB7A SEC31B ERO1A TRIB2 ALKBH5 TRIM22 ZDBF2 ZNF717 DNAJB11 TBC1D10C PCBP3 AP2A1 CROCC2 EFCAB13 SLC14A1 TMUB1 GUSB RABGAP1L NSUN2 DLGAP1 RHOU PPFIA1 GOT2 ZMAT2 SERPINB8 RUNX1 MS4A6A PPP2R5A BZW1 ERI1 SIGLEC12 SNU13 ECI2 POLR2D UBE2B ASPRV1 SRGAP2 NUP107 PDE7A ZBTB18 SSU72 RFLNB PHAX SNED1 C10orf88 CPSF7 CHST15 NAA60 CHRM3 PAK2 LYN TMEM150B OASL CARD11 XKR8 CRYZL1 SIPA1L2 NAP1L5 SDK2 CARHSP1 TMEM14C SLC6A4 SET CNIH4 DENND5A CTSD MRPL27 WBP11 PLCB3 NUP85 SSNA1 UBE2L3 MTERF4 NTPCR NFIC MPPE1 WDFY4 NOTCH1 SLC35F1 CHKA SNURF NUDT7 RANBP10 LTBP4 ATP6V0D1 ETS1 ARID5A MCM8 CHST13 SMIM30 GRAP VAPA CMTM7 SCML4 IMP4 CCDC69 TLR5 CCDC180 MRPL19 SCRN3 SNX16 LSP1 CLEC4E FPR1 UNC13D FOCAD LGALS2 IL16 PTPRE UBE2Q1 P2RX1 CA8 GPR68 SPCS3 RPL11 TSPAN14 YBEY RAB31 PPIF RDH5 DRAXIN NAAA SH3GLB1 TRIM5 PNKD PRR5L CACUL1 S100B CLN6 NSA2 H6PD CLEC4C CST7 SERPINB10 SIGLEC5 ZFP36L1 SEMA4D PGLYRP1 PLEC TNFAIP8 FLT3LG DYNLT1 SMCHD1 TLE3 UNC45A ARPC5 STMN3 PGPEP1 ZNF133 CDS2 SLC25A37 CRAMP1 ARL5A OLFML1 ATP6V0E2 PHF11 COQ5 ADGRG1 TTC13 IL18RAP ITPKB TAGLN2 MAN2C1 ARRDC4 CRACR2B PECAM1 ALDH3A2 PTRH2 ZNF432 SH3BP5 PHF12 PLAC8 FOS ATOH8 HBP1 GAS7 MED28 B3GLCT CLDND1 KCNAB2 PLEKHO1 SLC35B2 TMOD2 TMEM9 GDPD5 SLC39A11 IFI30 GPR55 CAST RPS14 CYP4V2 MZT1 FBXL2 GLRX TNFRSF10B PAFAH1B1 ERAP1 PPP5C CIB1 FAM50B ADAT1 PCID2 PINK1 UBR4 LPAR2 BTBD1 NME1-NME2 FES IQCN BBX SPOCK2 SERPINE2 TRAPPC9 C4orf50 NDUFC2-KCTD14 RTN4 GGTA1 CAT FLYWCH1 TERF2IP ADAMTSL4 FKBP11 C19orf84 TMEM167B RPS6KA2 PMS2 GM2A RABAC1 CABP5 APOL1 ATP13A2 ABCA1 AFAP1 LRPAP1 ACACB CCDC82 SENP6 ENPP4 KCNQ1 TRAM1 ARSB RAD52 PPP3CA FERRY3 BLMH HACD4 C1GALT1 RHOBTB3 DGLUCY RCAN3 ANXA3 RUBCNL CEP135 ARRDC1 MTARC1 JAKMIP1 DNAJC15 TMEM123 YIPF5 CEP192 CFLAR COL5A3 SNX19 PRPSAP1 UBTF NOTCH2 SIRPG NTNG2 FYN FGFR1OP2 SH3BP2 ICAM3 HIF1AN DENND4B PPWD1 CD36 LPIN2 MAP2K3 CXCL5 UBXN2B SLC11A1 DUSP18 ZNF138 PARP10 ISCU EZR GZF1 CLEC4D CCR2 PDE5A ZNF195 ATG3 GRAMD1C KLRC1 NPHP3 VPS41 CTNS EGLN1 CHI3L2 PDPR APOBEC3C STAT6 AMPD2 ISG15 ASB8 TLE5 MS4A3 LOC107986837 CDV3 DOCK4 WDR12 FCER2 STARD5 ANAPC4 LYST JMJD1C CYP2E1 CD37 PRSS33 RBM47 SMG5 SSH2 NCLN SELL ADGRE2 F2RL1 ITIH4 HMGN3 ZBTB25 COPE ANPEP ITPR2 PET100 CTSF CASP5 KRR1 STK40 TGFBR2 PDCD11 ZNF333 ITGB3 L3MBTL1 LYZ ZNF780A PYCR2 SYT9 ZNF439 COG5 BORCS7 CLEC2D RNPEP C1orf21 GPX4 RPS20 SPPL2B SRP14 FNBP1 SLC35E4 GLIPR1 ANXA5 ZNF264 MYBPC3 KIF16B SLC19A1 METTL25B ZNF644 C1orf115 ILK GRK2 MTMR6 TUBGCP6 STK17B ZNF772 CD300E ZNF431 CBX3 OSBP2 UQCRB PTGDS CDA RHEX PSAP EIF5A PTER HNRNPK FAR2 RAPGEF1 TMEM71 MYO18A HAL SPG11 BACH1 PHF14 ZNF737 RNF24 TSPYL4 FCGR3A FIRRM RTCA TDG ELAPOR1 ACAP2 PEX6 TCF7 DHRS4 STXBP2 TLR6 NSUN7 GNLY KCTD10 DIP2A PSMA7 PCED1B WDR11 SCRT2 SEC22C CXCL16 TMEM63B IL7R SIRPB2 BCL2L11 TRIB3 POFUT1 ZNF763 COA8 TNFRSF10C RPAIN FCHSD1 PGAP6 APMAP MCUB SLC37A2 MAST3 NT5DC2 OAS1 SLAMF1 DOCK8 SLC35B3 NKG7 MYO16 UBR3 RAB33B COL6A2 FFAR2 HCK GSTM2 SHKBP1 TNFRSF1B LEPROT PAXX HNRNPD PELI1 LRRC25 LMF1 SLC43A3 SNX32 CNN2 ABCA7 PRKD2 SPATA32 DENND3 RNASET2 SLC2A3 GRB10 PAPSS1 LRRC28 DLGAP4 BMP8A KLKB1 CD4 TSPAN4 IFITM2 POM121C UQCRHL KLRK1 MYO7B IRF1 KLRC4 RBCK1 STX1A TSPO NUDT16 CBLN3 HAGH MMP25 KNDC1 CPAMD8 GSDMB PPIG ATP2B4 CSGALNACT1 PPP1CA MINDY2 PRAM1 ZNF564 NID1 CTNNB1 MEFV VWA5A TPGS2 TXNDC16 CENPK DDRGK1 IMPDH1
Column: 41467_2020_17964_MOESM20_ESM.xlsx-Supplementary_Data_17-Unnamed_3
Caption: Figs. 44 and 45 for the results. We report 1180 such genes (Supplementary Data **17**)  Supplementary Data 17

Genes (888): MCMBP SRP14 SGK1 TSPAN32 HNRNPF IFFO2 CCDC82 IFI30 MYADM APOL2 JMJD1C TMEM9 MPEG1 ZNF133 NEDD1 NABP1 FAM174C TMEM167B ERV3-1 APMAP TRIM56 ISG15 FAS FAM50B PRUNE2 C1GALT1 SRGAP2 WDR11 TRAPPC9 UBE2B RNF207 PPP2R5A ZNF195 NSUN7 ANK3 CENPK CD36 RUNX1 CHTF18 OSBP2 PGGHG AFDN TMEM150B JUND SNURF NCLN TTC4 ATP5MK SH2D3C SCRN3 CRTAM SMG5 LEPROT PET100 CPT1A FNBP1 NDFIP1 TCP11L1 GPR68 DENND1C CD300E PARP10 ME3 INF2 PAX8 HACD4 ZDBF2 CDS2 TAMM41 STK40 ATG16L1 PSD4 EML3 LSP1 ACAP2 GATB FES MS4A6A LONP1 TNFRSF10C DUSP18 PSMA5 TAGLN ARRB1 OAS1 TBC1D14 PNKD CYBA ARPC5 TDG TRIM22 COQ5 SARS2 ICAM3 APOBEC3C ARL5A C3orf22 HSH2D SYNC GOT2 TMEM45B UNC13D OASL KCNQ1 GFI1 SPATA13 WDFY4 CHST12 CTBS STARD5 MX1 GM2A RHEX LCP1 PPWD1 UBXN2B PIEZO1 DENND4B MEF2A RBAK-RBAKDN KNDC1 EIF4G2 RPS23 PGPEP1 PPIG ZNF772 MCM8 PLEKHO1 TLE5 TNFAIP2 PPP3CA B3GLCT PDPR KIAA0040 EPHB4 UBR4 WDR12 PNRC1 AGTRAP GSTM4 HAGH RUBCNL KLRC4 ANAPC4 MLLT3 PCED1B FCGBP SSNA1 SUPT4H1 STK17B SRRM2 SLC19A1 SERPINB10 NTPCR RNPEP C1orf115 TLR1 MAN2C1 KLRK1 CEP192 PHF14 ARHGEF18 RAB1A LYST VPS41 SLC9A3 ABCA7 SEC31B TTC13 CBL TNFAIP8 FBN2 GTPBP6 TMOD2 SENP6 STXBP2 ITPKB ETS1 CD38 NFIC POR ATP13A2 MEFV PRR5L FAAP20 PTGR3 FGFBP2 NT5C3B POFUT1 ARMC1 WDR6 SAMD3 DDX6 VSIG8 LYN DDX5 CSGALNACT1 MAP7D1 CHST15 CAT S100P ADAT1 ZNF431 ALDH3A2 NME1-NME2 SLC39A11 MYO1H RPP30 HDGFL2 TRAM1 GLS HCK SYK CAPN1 CXCR2 SCRT2 CCAR2 GPR55 NADK BCL2L11 PTPRE YBEY CST7 RASA3 ZNF717 SH3BP5 PDGFB HNRNPD RANBP10 IFITM2 ATG10 TMEM63B ITIH4 SPINT1 SERPINB1 TSPAN14 ASF1A TRIM5 SERINC2 STAG3 POLR2D BMP8A WSB1 MAST3 XKR8 ZNF486 BPI ADAMTSL4 SLAMF8 CYP2R1 ADGRG1 DNAJC15 GABPB1 RAB31 HNRNPK ZNF761 WBP11 ZNF117 H6PD SPOCK2 C1orf21 NUP85 PDIA6 CYP4V2 SIGLEC12 USP47 DLGAP1 DNAAF11 SLC35B2 RPL11 DOCK4 PTGDS LNPEP BZW1 SNED1 PDE5A ZNF467 SNX32 PCID2 SLAMF1 PCBP3 RAB33B VNN1 DDRGK1 FCER2 ATG16L2 ATP2A3 RHOBTB3 KRT10 CLN6 DENND5A ISCU MAP2K2 NUDT7 LIAT1 VIPR1 TCF7L2 ZNF763 CAPZA1 CARHSP1 TAFA2 RRP12 RPS6KB1 ZNF33B FERRY3 FGFR1OP2 NT5DC2 MYBPC3 MS4A3 IQCN TNFRSF1B TNFRSF10B S100B PHF12 C11orf21 NOTCH1 MTMR6 CARD11 MED28 RTN4 PPP5C COG4 SLC35E4 LMF1 SERPINE2 CYP2S1 OLFML1 PLEC NISCH GDPD5 MS4A7 CCR2 RCSD1 C1orf167 NDUFA13 NUDT16 RNASET2 TRIB3 HDAC5 SLC6A4 NT5E SSU72 IL7R DGKD IMP4 ADO LTBP3 ZNF564 PRCD DGCR2 FFAR2 GNLY CD300A BTBD1 TMEM71 GRK2 CBLN3 CLDND1 UBALD2 UBTF ENPP4 ATOH8 FGD3 MARCKS CHKB CD69 STEAP3 JAG1 ARHGDIB NID1 NUP107 SIGLEC9 ACACB JAM3 HMGN3 SIGLEC5 STAT6 PECAM1 MINDY2 IGHMBP2 TUBGCP6 FCHSD1 SLC36A1 SSH3 ANKEF1 BACH1 TCF7 TMEM123 F13A1 TLR2 IRF5 KCNN4 RBM47 APOL1 MRGPRE KRR1 CMTM3 TBC1D10C ARRDC4 LRPAP1 PUM1 ACO1 CPAMD8 TLE3 YIPF5 AP1S1 RHOU NAPA CIB1 SHMT1 AP2A1 PDK2 ZBTB25 L3MBTL1 POLR2E GPRIN3 TLR6 SEMA4D LPAR2 ATP6V0E2 CAMK4 SYTL1 KCNAB2 LRRC32 COG5 ZNF780A CTSF DGKQ SLC37A2 MPZL1 CMTM7 MAP3K7CL TXNDC16 LEPR CACUL1 KHNYN PYROXD2 CXCL5 CHKA TEP1 RDH5 SCML4 ZNF333 SIPA1L2 TMEM245 KCTD10 CLEC7A RPS6KA2 PPFIA1 KLKB1 IL16 SNRPN AFAP1 NSUN2 PINK1 HSF1 CASP5 ANXA5 ARPC2 SNRPE GPALPP1 C19orf84 GZF1 RBCK1 ADAP1 UBE2Q1 PHAX UQCRB TSPYL4 PSMA7 ZNF264 BORCS7 ZFP36L1 RCAN3 P2RX1 EFCAB13 PAPSS1 FKRP NCOA4 RPS14 SDK2 TSPO MAP2K3 CBX3 CD300C ADARB2 TMX4 PARP4 CRYZL1 ANPEP CX3CR1 ECI2 PYCR2 DOCK8 RTCA MAP3K1 SMIM30 SNRNP25 SLC68A1 RPL12 GRAMD1C ST20-MTHFS ATP6V0D1 PDLIM5 CNIH4 KREMEN1 UBR3 PNP SELENON PDE7A CHI3L1 LRRC28 MS4A6E CHI3L2 VAPA CRACR2B CEP43 SETDB2 SH2D1B SSH2 MPPE1 CA8 GAS7 RAB7A IRAK3 CCDC127 CHRNE SH3GLB1 SIRPB2 PGAP6 IRF1 FKBP11 NME2 XPC COL6A2 FYN FBXL2 CTSD CD48 EIF5A IL18RAP NDUFC2-KCTD14 RPS2 PASK GRB2 KCNJ15 KCTD12 LRRC25 PLAC8 GPATCH2L CNN2 SEC22C ASB8 CYB561D1 LGALS2 PXK PAXX ZMIZ1 CHST13 LMNB1 GASK1B SULF2 GCC2 RASSF2 GNL3 CDV3 HCLS1 RPS20 FPR1 PROM1 EHMT1 ARAP1 NUDT13 CCDC15 CDA N4BP2L1 PDCD11 PRPSAP1 ERI1 CLCN7 MYO18A TGFBI SMCO4 VPS9D1 SHC1 NUP50 ALKBH5 HAL NR3C1 CRAMP1 FCGR3A CHST10 TTYH2 PELI1 FLT3LG RPAIN CEP135 ETFB CSF3R SHKBP1 PCSK7 TMEM121B ZNF414 POLR1B RBM45 PHF11 ARRDC1 SIDT2 CARD9 SYT9 ERO1A RFLNB COG1 DRAXIN CLEC4C SLC35F1 ISOC2 PNPLA7 PTP4A2 SLC2A3 METTL25B ELAPOR1 PAFAH1B1 POM121C ARSB NKTR NAA60 PADI2 DIP2A SLC14A1 ARID5A PAK2 HEBP2 GRIK1 ZNF257 FOS MLXIP STX1A COL5A3 UFC1 ZNF644 GPX4 CD6 UQCRHL PRSS33 MTARC1 SET CSNK1G2 GRAMD1A ETFDH GSDMB COA8 CYP2E1 DDX60L NAP1L5 KRT1 USP15 NKG7 ARSA TRIM65 DPYSL4 CD8A PEX6 PTER HBP1 NDUFC2 BSG RABAC1 PIK3CD EMB PICALM CEP170B ADCY9 SLC25A37 CTNNB1 SNAPC4 TMEM273 CHRM3 TGFA HAUS4 KCNE3 SLC35B3 RNF166 CAMK1D MZT1 IMPDH1 DRC2 CD37 PRAM1 GLIPR1 CD200R1 GGTA1 ZNF254 CABP5 EPHB1 TGFBR2 MIDN FLYWCH1 KLRC1 DLGAP4 F2RL1 MRPL19 SLC11A1 SH3BP2 ADGRE2 ZNF138 UNC45A ACOX1 NOM1 PLCB3 RIGI PREX1 TERF2IP ANKRD42 NME4 MTHFR TAGLN2 ERICH1 STMP1 CBR1 COX10 PDCD6IP ZBTB18 SNX27 ENTPD4 F11R CFAP410 COL18A1 ASGR2 GRAP MMP25 EZR DHFR CROCC2 DGLUCY CHUK ABCA1 PHC2 TSPAN4 SPATA32 GLRX TLR5 UGP2 MEI1 DGAT1 ZNF439 CXCL8 DROSHA RAD52 LTBP4 HOXB2 NPHP3 FIRRM KIF16B SMCHD1 DMAC2L NUCLEOLIN GSTM2 IQGAP1 TMUB1 CTSB PAQR6 TC2N VWA5A ILK PPIF SNX16 CTSS UBE2L3 DNAJB11 CCDC66 ATP2B4 MCUB JAKMIP1 ENPP5 CCDC180 CLEC2D SIGLEC10 C10orf88 NEURL1 AMPD2 ZMAT2 TRDMT1 VAMP8 ILKAP ITM2B EGLN1 PPP1CA GFM2 FOCAD ASPRV1 NLRC5 ACTL6A ERAP1 CD4 TRIB2 CLEC4D VMP1 CFLAR CPSF7 PCMTD1 TNFSF10 SELENOO SIRPG ITGB3 CCDC69 MRPL28 CAST MS4A14 SPCS3 CTNS STMN3 ATG3 GUSB NTNG2 NUDT14 SPPL2B C4orf50 RPS3 BBX LPIN2 SNU13 CPA5 RABGAP1L HSD17B12 HIF1AN NOTCH2 ITPR2 MYH9 NMRK1 MRPL27 SNX19 PARP9 DENND3 NMUR1 PTRH2 PPP1R12A GOLGA3 ANXA3 ZNF107 CXCL16 GNAS MTFR1 NCOR2 NSA2 DHRS4 FCGR3B SERPINB8 RAPGEF1 EXD3 GPS2 SPG11 SLC43A3 KAT2B RNF135 MYO16 NAGK FGD4 BLMH DYNLT1 HOPX HACD2 TMEM254 NOP53 PMS2 SRSF1 ALOX15 TMEM14C GRB10 NAAA PGLYRP1 FAR2 ZNF432 PRKD2 RNF24 U2AF1L4 COPE ADD1 MTERF4 MYO7B PSAP TPGS2 ADAR CLEC4E LYZ TPM4 SELL DRAM2
Column: 41467_2020_17964_MOESM20_ESM.xlsx-Supplementary_Data_17-Unnamed_11
Caption: Figs. 44 and 45 for the results. We report 1180 such genes (Supplementary Data **17**)  Supplementary Data 17

Genes (19): WIPI1 LRRC9 PEX5 TSNARE1 PHF20 PTPRN2 OR4Q3 OR4N2 NTRK2 SOS1 ZNF180 SFMBT1 FLT3 SBNO1 TGFB2 KCNE4 PON1 SOX6 TRAPPC9
Column: 41467_2020_17964_MOESM19_ESM.xlsx-Supplementary_Data_16-Unnamed_4; 41467_2020_17964_MOESM19_ESM.xlsx-Supplementary_Data_16-Unnamed_5; 41467_2020_17964_MOESM19_ESM.xlsx-Supplementary_Data_16-Unnamed_23
Caption: clinical significance. In addition, we obtained 49 variants with no dbSNP46 rsID (Supplementary Data **16**)  Supplementary Data 16

Paper: PMC7501257 (part 2 of 2)
